Paper: PMC7287098
Source: Rummagene, which extracts columns of genes from supplementary tables. Genes are given as human symbols even where the study used another organism, and not in the table's order.

Column: 41598_2020_66272_MOESM4_ESM.xlsx-Gene_list_1_-_SNPs_and_INDELs-Gene_name
Caption: Supplementary information4
Genes (376): ABCA6, ABCB5, ABCC2, ABLIM2, ACAD10, ACVR2B, ADAMTS7, ADGRA3, ADGRV1, ADI1, AGK, ALDH1B1, ALDOC, ANAPC1, ANGEL1, ANKRD26, AOX1, AP1AR, AP1M1, ARB2A, ARFGEF1, ARMC2, ARMC9, ARSD, ASTN2, ATP2B4, ATP6V0C, ATP7B, ATR, AUTS2, BCAS4, BCL2L1, BHMT2, BMP15, BRI3, BTNL2, C1RL, C8G, CA10, CACNA1I, CACNA1S, CASK, CCDC14, CCDC3, CCDC43, CCDC59, CD109, CD163L1, CD1A, CD1B, CD300A, CDC42BPG, CDC42SE2, CDH22, CDPF1, CEP135, CFAP57, CFH, CFL1, CHRDL1, CIB4, CIT, CLEC1B, CNDP1, CNGA3, CNGB1, COBL, COL4A1, COL4A2, COL5A1, COL5A2, COPA, COX4I2, COX6A1, CPOX, CPT1C, CROCC2, CSF2RA, CSGALNACT1, CSMD1, CYP2F1, CYYR1, DAAM2, DDX31, DDX3X, DEFB4A, DENND2A, DERL2, DGCR8, DLEC1, DMXL1, DNAH11, DNAH17, DNAH5, DNAJC24, DNAJC28, DOCK2, DOP1B, DPP4, DPPA3, DRC11L, DTNBP1, DYNC2LI1, DYTN, EBPL, ECSCR, EFCAB12, EFS, EGFL6, EHMT1, EIF2S1, EIF3E, ELP1, EPHA5, EPHA6, FAM111B, FAM131A, FANK1, FASTKD4, FAT4, FBXO16, FER1L5, FER1L6, FKBP14, FLOT2, FLYWCH1, FOXM1, FRMPD4, GABRG3, GFPT2, GIMAP4, GIMAP7, GIMAP8, GLRA3, GLYATL2, GRAMD2B, GRAMD4, GRIP2, GSTA4, GTF2E2, GTF3C3, GYPB, GYS2, H2BC21, HDLBP, HEATR9, HGSNAT, HMGN5, HOOK3, HSPA8, HTRA3, HTT, HYI, IL17RC, IL1RAPL1, ING1, INMT, ITGAE, ITGB2, ITPA, JMY, KHDC3L, KIF13B, KIR2DS1, KIR3DL1, KIR3DS1, L1CAM, LAD1, LALBA, LAMA1, LAMA3, LAMA5, LENG9, LIG4, LIMK2, LMTK1, LNP1, LRRC4B, MACROD1, MAP3K15, MAP4K4, MAPK14, MAPKBP1, MBOAT1, MCCC2, MCFD2, MCM9, MEAK7, METTL22, MFAP2, MGAM, MIF4GD, MIOX, MMP12, MRPL22, MRPL23, MRPS25, MTIF3, MX2, MYH11, MYH7B, MYO16, MYO18B, MYO3B, MYO7A, MYO9A, MYOM3, NBAS, NCAM2, NCF4, NDE1, NEB, NEIL1, NEIL3, NFASC, NOP58, NRXN3, NSMAF, NT5C, NUP35, NUSAP1, NVL, OARD1, OLFML1, OR10AD1, OR2AJ1, OR2AP1, OR2G2, OR4F15, OR4S1, OR51B4, OR8U1, OR8U3, OR9A4, ORC3, OSMR, OTOG, OVCH1, PAK1IP1, PALM2AKAP2, PARVG, PBK, PCCA, PCNX1, PDE10A, PDE1C, PDE2A, PDGFA, PHIP, PHLPP1, PKD1L3, PKHD1, PLB1, PLCG1, PLXNB2, PNLIPRP1, PNMA8A, PNPLA7, POM121L2, PP2D1, PRAME, PRIMPOL, PRKN, PRSS56, PSMB6, PTP4A1, PTPN21, PTPN7, PTPRC, PTPRO, R3HCC1, RASD1, RASSF7, RBBP8, RBM10, RBX1, REEP3, RHOBTB2, RIMS1, RPL13, RPL18, RPL3, RRP36, RYR1, RYR2, SAA2, SAMD12, SCAMP5, SCUBE1, SEL1L3, SEPTIN7, SERPINE2, SFI1, SIRPA, SIRPB1, SLBP, SLC18A1, SLC22A11, SLC22A12, SLC36A3, SLC38A12, SLC4A1, SLC5A9, SLC66A1, SLC71A1, SMC5, SMURF2, SNRPD3, SNTG1, SNX18, SORCS1, SPRED3, STAMBP, STAP1, STAU1, STMN1, STX3, SULT1A1, SYCP1, SYT2, SZT2, TAC1, TACC2, TAS2R40, TAS2R7, TBX15, TDRD1, TECTA, TENM2, TEP1, TERT, THNSL2, THSD7B, TLR3, TMC6, TMEM86B, TMEM89, TMEM94, TNFAIP2, TNNT2, TOP1MT, TOR1A, TPD52L1, TPO, TRA2B, TRIM11, TRIM5, TSC22D3, TTC17, TTLL5, TTLL8, TXNRD3, UBA2, UBE2L6, UNC5C, UNC80, UROC1, USH2A, VEPH1, VPS13C, WDFY4, WDR13, WFDC3, WNT4, WWOX, ZBED11, ZDHHC3, ZFAT, ZIM3, ZNF16, ZNF165, ZNF280A, ZNF37A, ZNF432, ZNF514, ZNF619

Column: 41598_2020_66272_MOESM4_ESM.xlsx-Gene_list_2_-_Fixed_variants-Gene_name
Caption: Supplementary information4
Genes (1625): AASDH, ABCA12, ABCA13, ABCA4, ABCA5, ABCA6, ABCA9, ABCC1, ABCC11, ABCC12, ABCC2, ABCC3, ABCC6, ABHD5, ABTB2, ACACB, ACAP2, ACBD3, ACKR1, ACO1, ACP3, ACSM1, ACTN3, ACTN4, ACVR2B, ACVRL1, ADAM11, ADAM19, ADAM2, ADAM7, ADAMDEC1, ADAMTS10, ADAMTS12, ADAMTS13, ADAMTS15, ADAMTS8, ADAMTSL1, ADAMTSL4, ADCY1, ADCY7, ADCYAP1, ADGRA2, ADGRF1, ADGRG1, ADGRL3, ADGRV1, ADI1, ADM2, ADRB3, ADSL, ADSS2, AEN, AFAP1L1, AFF1, AFF2, AFF3, AGAP2, AHI1, AHNAK, AIFM2, AJM1, AK5, AKAP1, AKAP11, AKAP5, AKAP6, AKAP9, AKR1E2, ALDH16A1, ALDH3A1, ALG12, ALKBH4, ALPK1, ALS2CL, AMBRA1, AMDHD1, AMFR, AMH, ANKLE2, ANKRD11, ANKRD12, ANKRD23, ANKRD39, ANKRD42, ANKRD44, ANKRD54, ANKRD66, ANKS6, ANKUB1, ANLN, ANO1, ANXA1, AOC3, AOX1, AP1G2, AP4E1, AP5Z1, APBB1, APBB3, APIP, APLP2, APOA1, APOBEC3H, APRT, AQP8, AQR, ARFGAP1, ARHGAP23, ARHGAP28, ARHGAP30, ARHGAP33, ARHGAP9, ARHGEF10L, ARHGEF16, ARHGEF17, ARHGEF2, ARHGEF28, ARHGEF40, ARHGEF5, ARHGEF7, ARID1B, ARID2, ARL11, ARL6IP1, ARRDC3, ART1, AS3MT, ASAH2, ASMTL, ASNSD1, ASPM, ASTN1, ASTN2, ATG2A, ATG4B, ATP10A, ATP11B, ATP13A5, ATP2B3, ATP6V0E2, ATP7B, ATP8B3, AVEN, AVIL, AVP, AXDND1, B3GNT5, B9D2, BAALC, BAG3, BAP1, BAZ2B, BCAP31, BCAS1, BCAS4, BCL2L14, BCL9L, BEND4, BEND6, BET1L, BFSP1, BHMT, BHMT2, BID, BIN2, BLNK, BLTP2, BMP2, BMP2K, BMP5, BMP8A, BOD1L1, BOP1, BPIFB1, BPTF, BRCA1, BRCA2, BRD1, BRF2, BRINP1, BSN, BSPRY, BTNL9, C1QTNF9, C1R, C1RL, C21orf140, C6orf132, C7, C8B, CA2, CA5A, CABIN1, CABLES1, CABP4, CALR3, CAMK2B, CAMKK1, CAMSAP2, CAMSAP3, CAPN1, CAPN12, CAPN14, CARD19, CARNS1, CARS1, CASP14, CASP9, CBX6, CBX7, CC2D2A, CCDC141, CCDC157, CCDC159, CCDC185, CCDC188, CCDC196, CCDC57, CCDC68, CCDC85A, CCDC88B, CCNF, CCP110, CCR8, CCT5, CD151, CD163, CD163L1, CD207, CD248, CD27, CD48, CD5, CD59, CD8B, CDADC1, CDC42BPG, CDCA5, CDH10, CDH13, CDH23, CDH9, CDHR2, CDHR3, CDK5RAP1, CDK5RAP2, CDK5RAP3, CDON, CDPF1, CDT1, CDX1, CELSR1, CELSR2, CELSR3, CENPF, CENPM, CEP135, CEP164, CEP192, CEP20, CEP250, CEP68, CEP72, CEP95, CER1, CES2, CFAP100, CFAP206, CFAP221, CFAP410, CFAP54, CFAP57, CFAP69, CFAP70, CFAP74, CGAS, CGNL1, CGREF1, CHADL, CHCHD6, CHD1, CHEK2, CHFR, CHPF, CHRD, CHRM5, CHRNB3, CHST10, CHST12, CHST15, CHST4, CHST7, CHSY3, CHTF18, CIAO3, CIBAR2, CIC, CIZ1, CKM, CLDN14, CLDN15, CLDN20, CLIC2, CLMN, CLRN1, CLSPN, CLSTN1, CMKLR1, CMTM5, CMTM6, CMTR2, CMYA5, CNNM3, CNOT3, CNPY3, CNR1, CNTLN, CNTN3, CNTNAP1, CNTNAP4, COASY, COBL, COG7, COL14A1, COL17A1, COL20A1, COL28A1, COL4A1, COL4A5, COL6A3, COQ10B, COQ4, CORO1B, COX7A1, CP, CPAMD8, CPLANE1, CPLX3, CPNE4, CPNE9, CPXM1, CRACD, CRACDL, CRACR2B, CRB1, CRB2, CRELD2, CRX, CRYBG2, CRYBG3, CSMD2, CSN1S1, CSN2, CSNK1E, CSRNP3, CTC1, CUBN, CUL9, CUX2, CWC27, CWF19L2, CYP27B1, CYP4A11, CYP4X1, D2HGDH, DACT1, DACT2, DAG1, DAGLB, DAO, DAPK1, DAXX, DBF4B, DCDC2B, DCHS2, DCP2, DCPH1, DCTN1, DDO, DDX10, DDX47, DDX54, DENND1A, DENND2B, DENND5A, DENND5B, DENND6A, DEUP1, DGAT1, DGKQ, DHX32, DHX34, DHX37, DIAPH2, DIPK1B, DLC1, DLEC1, DLG1, DMKN, DMP1, DNA2, DNAH10, DNAH3, DNAH5, DNAH9, DNAJB12, DNAJB6, DNAJB7, DNAJC28, DNMBP, DNPH1, DOCK2, DOCK8, DPH1, DPP3, DPYS, DRC7, DRGX, DSC2, DSC3, DST, DTHD1, DTWD2, DTX3, DUOX1, DUSP5, DUSP9, DYNC2I2, EBF4, EBNA1BP2, ECE2, ECM2, ECPAS, EEF1D, EEF2KMT, EEFSEC, EFCAB10, EFCAB12, EFCAB5, EGFL7, EGFLAM, EI24, EIF2AK3, EIF2AK4, ELF3, ELF5, ELMOD3, EMG1, EMID1, ENO4, ENOSF1, ENPEP, ENPP1, ENPP3, ENTR1, EP300, EPAS1, EPB41L2, EPHA10, EPOR, EPS8, ESCO2, ESYT3, ETFA, ETNK2, EVPL, EVX2, EXO1, EXOC2, EXOC3, EXOC3L4, EXOSC6, EXOSC8, EZR, F10, F2RL2, F8, FAAP20, FADS1, FAM114A1, FAM124B, FAM131A, FAM133A, FAM135B, FAM13A, FAM161B, FAM171A1, FAM180B, FAM186A, FAM193A, FAM234A, FAM241A, FAM241B, FANCE, FASN, FASTKD2, FAT1, FBLN1, FBN3, FBXL4, FBXW12, FBXW5, FCMR, FETUB, FGD4, FGD5, FGD6, FGF23, FIBCD1, FKBP15, FKBP4, FLNA, FMN2, FMNL1, FNDC1, FNDC11, FOCAD, FOXB2, FOXC2, FOXI1, FOXN1, FOXRED1, FOXRED2, FPGS, FRAS1, FREM2, FRMD4A, FRMPD1, FRMPD2, FSBP, FSIP2, FSTL3, FUT1, FUT6, FUT7, FXYD5, FYCO1, GAB3, GABRD, GABRG1, GABRQ, GABRR3, GAK, GAL3ST2, GALC, GALNS, GALNT10, GALNT12, GALNT18, GALNT3, GALNT5, GALNT6, GALNTL5, GALR3, GAPDH, GARRE1, GART, GAS6, GATD1, GBA2, GBP2, GBP4, GBX2, GCAT, GCC1, GCH1, GCN1, GCNT2, GEMIN4, GFRA2, GFRA4, GFY, GH1, GHR, GIGYF2, GIN1, GJC1, GJC2, GLB1, GLIS1, GLOD4, GLRA2, GMEB2, GNAO1, GNAS, GNL3, GNPTAB, GOSR2, GPATCH1, GPATCH4, GPBP1L1, GPR149, GPR155, GPR156, GPR157, GPR179, GPR26, GPT, GRAP, GRB7, GRID2IP, GRIFIN, GRIN2A, GRIP1, GRIP2, GRM5, GRN, GRWD1, GSAP, GSDMA, GSDMB, GSDME, GSE1, GSPT1, GSTT1, GTF2IRD2, GTF3C4, GTPBP1, GTPBP6, GYG2, H1-4, H6PD, HACL1, HAO1, HAUS6, HDHD3, HDLBP, HELB, HEMGN, HFM1, HGFAC, HGSNAT, HIPK2, HIVEP3, HMCES, HMCN2, HMGA1, HOXB4, HPGDS, HPS3, HRH4, HSD17B3, HSPB6, HSPG2, HSPH1, HTATSF1, HTRA4, HYAL1, HYAL4, IBA57, ICE1, IDO1, IDO2, IFI30, IFIH1, IFT20, IFT54, IGF2R, IGFBP4, IGFBP5, IGFLR1, IGFN1, IGSF9B, IKBKE, IKBKG, IKZF3, IL17RB, IL17RC, IL17RD, IL17REL, IL18R1, IL18RAP, IL20, IL26, IL36B, IL36RN, IL4R, IL6ST, IMPA2, IMPACT, INAFM1, INAVA, INCENP, ING1, INO80D, INPP4B, INPP5J, INSC, INSL6, INSYN2B, INTS10, INTU, INVS, IPO11, IPO4, IQCC, IQCH, IQSEC1, IRAK3, IRS4, IST1, ITFG2, ITGA11, ITGB3, ITIH1, ITIH2, ITIH3, ITLN2, ITPRID2, IYD, JPH1, JPH3, JRK, KANK3, KANK4, KANSL1, KASH5, KATNB1, KCNA1, KCNA6, KCNAB3, KCNH4, KCNJ4, KCNK15, KCNU1, KCP, KEL, KIAA0408, KIAA0586, KIAA0825, KIAA0930, KIAA1549L, KIAA1671, KIAA1755, KIF1C, KIF24, KIF27, KIFC2, KIR2DL5A, KIT, KLB, KLF11, KLF15, KLHDC4, KLHDC7B, KLHL29, KLRC2, KRABD3, KRT17, KRT24, KRT39, KRT7, KRT77, KRT79, KRTCAP3, L3MBTL2, L3MBTL3, LAG3, LAMA2, LAMA3, LAMB1, LAMB2, LAMP3, LAMP5, LARGE1, LARGE2, LARP1B, LARP4B, LATS1, LATS2, LAYN, LCLAT1, LCORL, LCT, LDB3, LDLR, LDLRAD1, LEFTY2, LENG8, LGALS4, LGALS8, LGR5, LHX6, LIFR, LIG1, LINGO3, LMBRD2, LMF2, LMTK2, LMTK3, LMX1A, LOXHD1, LOXL3, LOXL4, LPAR6, LRIG1, LRP5, LRRC61, LRRC74A, LRRC75A, LRRFIP1, LSM14A, LSP1, LTB4R, LTBP1, LY9, LYPD4, LYRM9, LYZL6, MACF1, MANBA, MANSC4, MAP1S, MAP3K1, MAP3K15, MAP3K19, MAP3K7, MAP4K4, MAP7D1, MAP9, MAPDA, MAPK12, MAPK8, MAPK8IP2, MARCHF10, MARCHF4, MARVELD3, MAT1A, MBD2, MBD5, MBD6, MCAT, MCCC2, MCF2L, MCM9, MCOLN1, MCOLN3, MDM2, MDM4, MDN1, MED24, MED26, MEF2D, MEGF11, MEGF6, MEP1A, MEPE, METTL27, MFSD2B, MGAM, MGAT4A, MIA3, MICALL1, MICU3, MIEF2, MIIP, MITF, MLIP, MMAB, MMRN1, MOB2, MON1B, MORN1, MPHOSPH9, MPP1, MRC2, MRGPRF, MROH2A, MROH2B, MRPL21, MRPS2, MRPS9, MS4A18, MSMB, MTARC1, MTCL1, MTERF2, MTIF2, MTMR12, MTMR4, MUC20, MUC4, MUCL1, MUS81, MUSK, MYADML2, MYBPC1, MYBPC2, MYCBP2, MYO16, MYO18B, MYO3B, MYO6, MYO7B, MYOM1, N4BP2, N4BP2L2, NAAA, NAPRT, NCAPD2, NCKAP1, NCKAP5L, NCOA1, NCOA3, NCOA4, NDE1, NDOR1, NDUFA10, NDUFAF1, NDUFS1, NDUFS3, NDUFV3, NEBL, NECAP2, NECTIN2, NEGR1, NEK10, NEK4, NEK8, NES, NFE2L3, NGLY1, NIBAN1, NIBAN2, NID2, NISCH, NKX2-6, NLN, NLRP12, NLRP5, NLRP9, NMT2, NOL10, NOL11, NOP2, NOTCH1, NOTCH2, NOTCH3, NOTO, NOXRED1, NPBWR2, NPHP4, NPHS1, NPL, NPM2, NPVF, NQO2, NRCAM, NRDE2, NRG4, NRIP1, NRIP2, NSD3, NSDHL, NUDT6, NUDT9, NUP153, NUP205, OAF, OAS2, OAZ1, OBSL1, ODAD3, ODAD4, ODF2, ODF2L, ODF4, OGFR, OLIG2, OR11H7, OR11L1, OR1L1, OR2T11, OR4D5, OR4K14, OR51B4, OR52M1, OR6V1, OR6Y1, OSBPL2, OSGIN1, OTOG, OXSM, P2RX7, P2RY4, P4HTM, PAICS, PAK5, PANK2, PAPPA2, PARD6G, PARG, PARP14, PARP2, PARP3, PARP4, PAX4, PCDH20, PCDHA3, PCDHB1, PCED1A, PCK1, PCLO, PCNT, PCNX1, PCNX2, PCNX4, PCSK5, PCYT2, PDCD1, PDCD2, PDE2A, PDK4, PDYN, PDZD2, PDZRN4, PEAK1, PEDS1, PEX10, PFAS, PGD, PGGHG, PGM1, PHF10, PHF21B, PHF3, PHLDA1, PHLPP1, PHLPP2, PHRF1, PHYHIPL, PI3, PI4KA, PIEZO1, PIGQ, PIGR, PIK3C2G, PIK3IP1, PIK3R5, PIM3, PITPNM1, PKD1, PKD1L3, PKHD1, PKHD1L1, PLA2G5, PLA2G6, PLAAT3, PLAT, PLCE1, PLCH2, PLCL2, PLCXD2, PLEKHG1, PLEKHG5, PLEKHM1, PLG, PLIN2, PLK4, PLOD1, PLPP7, PLXNA3, PLXNB2, PLXNB3, PLXNC1, PLXND1, PM20D1, PMEPA1, PMFBP1, PML, PNMA8A, PNPLA4, PNPLA8, POLG, POLI, POLK, POLQ, POLR3D, POP5, POR, PPARGC1B, PPEF2, PPFIA2, PPFIBP2, PPIL2, PPM1J, PPOX, PPP1R15B, PPP2R3A, PPP4R1, PPP4R3B, PPP6R2, PRDM11, PRDM2, PREP, PREPL, PRG4, PRKACB, PRKAG3, PRKCD, PRKDC, PRM2, PROM1, PROS1, PROSER3, PROX2, PRR14L, PRR22, PRRC2C, PRRG3, PRRX2, PRSS22, PRSS23, PRSS27, PRSS33, PRSS48, PRSS58, PRTG, PRUNE2, PSAP, PTCH2, PTPRB, PTPRO, PTPRR, PTPRS, PTPRZ1, PTRH1, PTX4, PUS7L, PYGB, PYROXD1, QRICH2, QSER1, R3HCC1, R3HCC1L, RAB11FIP5, RAB33A, RAB44, RAB6B, RAD50, RAD9A, RADIL, RAG1, RAG2, RAI1, RALGDS, RALGPS1, RAP1GAP, RAPGEF3, RAPGEFL1, RASAL1, RASEF, RASGEF1C, RASGRP4, RASSF3, RASSF9, RBM23, RBM28, RBP3, RCCD1, RCN3, RDM1, RELCH, RELL1, RESF1, REST, RETSAT, REXO1, RFC1, RGMA, RGS19, RGS7BP, RIBC1, RIC3, RILP, RIMBP2, RIMS2, RIN1, RINL, RINT1, RIOX1, RIPOR1, RITA1, RMI1, RNASEH2B, RNF207, RNF216, RNF224, RNF39, RNF40, ROBO4, ROR2, RP1, RP1L1, RPA1, RPGRIP1, RPL5, RPUSD4, RRN3, RRP7A, RSPH10B, RSPO1, RTEL1, RTN4, RTN4RL1, RUFY2, RWDD3, RYK, RYR1, SACK1B, SACK1F, SACK1G, SACK1H, SACS, SAMD3, SAMD4B, SAXO1, SBF1, SBF2, SCARB2, SCARF1, SCIN, SCN11A, SCN4A, SCN7A, SCUBE1, SCYL3, SDF2, SDF4, SDK1, SDR16C5, SEC16A, SEC16B, SEMA3F, SEMA5A, SEMA6C, SEMA7A, SEPSECS, SERHL2, SERPINB10, SERPINB6, SERPINB9, SERPINE1, SERPINE3, SETBP1, SETD1A, SETDB2, SETX, SFI1, SFXN5, SGO2, SGSM3, SH3PXD2B, SH3RF1, SHCBP1, SHE, SHLD3, SHMT1, SHPK, SHROOM2, SHROOM3, SI, SIGLEC1, SIMC1, SIN3B, SIRPA, SIRT4, SIX4, SKAP2, SKI, SLBP, SLC10A3, SLC17A9, SLC22A11, SLC22A12, SLC22A17, SLC22A3, SLC25A17, SLC25A31, SLC26A1, SLC26A4, SLC26A9, SLC27A6, SLC2A4RG, SLC2A8, SLC2A9, SLC35A1, SLC35D4, SLC35F3, SLC35F4, SLC36A2, SLC36A3, SLC38A10, SLC38A11, SLC38A4, SLC39A3, SLC52A2, SLC6A18, SLC7A5, SLC9A4, SLCO1B3, SLCO4A1, SLCO4C1, SLCO6A1, SLIRP, SLIT3, SLK, SLX4, SMTN, SMYD1, SMYD4, SMYD5, SNAP47, SNAPC4, SNCB, SNTG2, SNX19, SNX29, SOD2, SON, SORBS3, SORCS2, SORCS3, SORL1, SOX5, SP110, SPACA7, SPAG17, SPAG5, SPARC, SPATA21, SPEF2, SPG11, SPOUT1, SPSB1, SPTAN1, SPTB, SPTBN2, SPTY2D1, SQOR, SRARP, SREBF1, SRPX2, SRRM5, SSC4D, SSH2, SST, ST13, ST14, ST6GALNAC1, STAB1, STAB2, STARD13, STARD6, STEAP4, STIM1, STK11IP, STMND1, STOML1, STON1, STS, STX2, STXBP4, SUPT20H, SUPT7L, SUSD5, SYK, SYNDIG1L, SYNE1, SYNE2, SYT1, SYT17, SYTL2, SYTL3, TAAR5, TAF1C, TAF7L, TAGAP, TALDO1, TANC2, TARM1, TAS2R60, TASOR2, TAT, TBC1D2, TBC1D24, TBC1D30, TBC1D7, TBCCD1, TBCE, TBX15, TCTN2, TDRD10, TDRD6, TEAD4, TEF, TEKTL1, TENM4, TEP1, TERT, TEX10, TEX29, TFIP11, TFRC, TG, TGM3, TGM5, TGM6, THAP9, THBS1, THEMIS2, THUMPD2, TIAM1, TIAM2, TIGD5, TIMD4, TIMELESS, TJP1, TJP2, TKTL1, TLE2, TLE5, TLN2, TLR10, TLX3, TMC8, TMED8, TMEM116, TMEM130, TMEM131L, TMEM171, TMEM175, TMEM200C, TMEM223, TMEM232, TMEM59, TMEM74B, TMEM81, TMEM82, TMPRSS15, TMPRSS7, TMSB4X, TMT1B, TNFRSF13C, TNN, TNNI3, TNNT3, TNRC6B, TNS1, TNS3, TOMM34, TOP2A, TOP2B, TOP3A, TOPORS, TOX2, TP53I13, TP53TG5, TRAIP, TRAK2, TRAPPC10, TRAPPC9, TRH, TRIM10, TRIM15, TRIM72, TRIP6, TRMO, TRMT1L, TRMT61A, TROAP, TRPC1, TRPM2, TRPM5, TSC22D1, TSC22D3, TSEN2, TSKS, TSPAN12, TSPAN32, TSPAN9, TSPYL1, TSPYL4, TSR1, TTC13, TTC28, TTC34, TTI1, TTLL12, TTLL2, TTLL6, TTLL8, TUBGCP2, TUBGCP6, TULP3, TXNDC2, TYROBP, UAP1L1, UBA3, UBAC2, UBAP1L, UBAP2L, UBD, UBE2I, UBE2O, UBE2U, UBQLN3, UBQLNL, UBXN4, UMODL1, UNC13B, UNC13C, UNC5C, UNC80, UNC93A, UNC93B1, UPK1A, URB1, URB2, URM1, UROC1, USH2A, USP19, USP34, USP38, USP50, USP53, UST, VAPA, VAV3, VEZT, VNN1, VPS13B, VPS13D, VPS16, VPS37A, VSX1, VTA1, VTN, VWA3A, VWA3B, VWA5B1, VWF, WAS, WDFY4, WDHD1, WDR1, WDR19, WDR20, WDR4, WDR45B, WDR49, WDR73, WDR75, WDR77, WDR81, WDR88, WFIKKN2, WIPF2, WNT8A, WRN, XAF1, XG, XPC, XRCC2, XRRA1, XYLT1, YPEL1, ZBED4, ZBTB10, ZBTB32, ZBTB37, ZBTB42, ZC3H12D, ZC3H3, ZCCHC2, ZDBF2, ZDHHC18, ZDHHC3, ZFAT, ZFHX4, ZFPM1, ZFYVE16, ZHX2, ZHX3, ZMYM6, ZMYND12, ZNF10, ZNF12, ZNF177, ZNF185, ZNF217, ZNF23, ZNF250, ZNF277, ZNF280A, ZNF395, ZNF408, ZNF420, ZNF45, ZNF471, ZNF48, ZNF502, ZNF511, ZNF521, ZNF541, ZNF568, ZNF583, ZNF596, ZNF609, ZNF674, ZNF692, ZNF784, ZNF804A, ZNF81, ZNF831, ZNF84, ZNFX1, ZNHIT2, ZPBP2, ZRANB3, ZSWIM1, ZSWIM3, ZUP1, ZZEF1
